Paper: PMC7465511
Source: Rummagene, which extracts columns of genes from supplementary tables. Genes are given as human symbols even where the study used another organism, and not in the table's order.

Column: cells-09-01901.nxml--Mutation_Group
Caption: in PV, ET, PMF, secondary MF (sMF) and leukemic transformation (LT) are included in **Table 4**  Shown is the frequency of driver and coexisting mutations for polycythemia vera (PV), essential thrombocythemia (ET), primary myelofibrosis (PMF), sMF and leukemic transformation (LT). PV and ET are adapted from [7], PMF and sMF are adapted from [64], and LT is adapted from [61]. * Isocitrate Dehydrogenase 1 and 2 (IDH1 and IDH2) mutations were combined in the paper and have been reported as such. $ Chromosomal abnormalities that deregulate TP53 function have also been described, including amplification of MDM2 on chromosome 1 and 17p deletion. Abbreviations: NA, non applicableJAK20%TET22%ASXL1SRSF23%TP53 $RUNX1
Genes (8): CALR, EZH2, DNMT3A, MPL, IDH1, IDH2, U2AF1, SF3B1

Column: cells-09-01901.nxml--Gene
Genes (6): ASXL1, TP53, RUNX1, TET2, JAK2, SRSF2
